Paper: PMC8239365
Gene lists read by software from the paper's tables and supplementary files (Rummagene). Names were converted to human gene symbols, whatever the organism studied; row order is not kept.

Column: fgene-12-670240.nxml--Gene_symbol
Caption: p-value = 0.075 (Supplementary Tables 1-E, 1-F). The differential expression values are given in **Table 4**  Expression of the master regulators identified across survival groups (STS and LTS, respectively) and across three datasets (GSE,GSE16011 and TCGA-GBM microarray)IGFBP2AEBP1PDGFAVEGFAOSMR
Genes (10): PDPN, CHI3L1, MEOX2, IGFBP2, COL6A2, FUT9, KLRC2, GABRB3, DPP10, KLRC1

Column: fgene-12-670240.nxml--Molecule_name; fgene-12-670240.nxml--HGNC_gene_symbol; fgene-12-670240.nxml--Master_regulator
Genes (5): AEBP1, PDGFA, OSMR, VEGFA, IGFBP2
